Gene lists read by software from the paper's tables and supplementary files (Rummagene). Names were converted to human gene symbols, whatever the organism studied; row order is not kept.

Genes (6): EGFR, APP, TNF, CASP3, ESR1, PIK3CA
Column: bsr-43-bsr20221375.nxml--Target
Caption: active ingredient and the target protein was strong. The binding energies are shown in **Table 2**  The binding energy of the main components of the docking to the core targetCASP3ESR1PIK3CAEGFRTNFAPP

Paper: PMC9905789
